Paper: PMC12012021
Source: Rummagene, which extracts columns of genes from supplementary tables. Genes are given as human symbols even where the study used another organism, and not in the table's order.

Column: 41419_2025_7657_MOESM1_ESM.docx-1-Proteins_interacting_with_PAK5
Genes (14): ARHGEF6, ARHGEF7, CDC42, CTTN, GIT2, NCK1, PAK1, PAK2, PAK3, PAK4, PXN, RAC1, RAC3, SRC

Column: 41419_2025_7657_MOESM1_ESM.docx-1-Proteins_interacting_with_HER2
Genes (19): AKT1, BTC, CBL, CD247, CDC37, EGF, EGFR, ERBB3, GAB1, KRAS, MAPK3, PIK3CA, PXN, RAF1, RASA1, SHC1, SHC3, SOS1, VEGFA

Column: 41419_2025_7657_MOESM1_ESM.docx-1-Proteins_interacting_with_HER2_1
Genes (19): ERBB4, GRB2, GRB7, HRAS, HSP90AA1, HSP90AB1, HSPA4, HSPA8, IGF1, IRS1, ITGB3, JAK2, MAP2K1, NF1, NRAS, NRG1, PIK3CG, PIK3R1, PTPN11
